Gene lists read by software from the paper's tables and supplementary files (Rummagene). Names were converted to human gene symbols, whatever the organism studied; row order is not kept.

Genes (458): A1CF, ABCA12, ACP3, ACVR1B, ACVR2A, ADGRV1, AHNAK, AIM2, AJUBA, AKAP9, AKR1C3, AKR1D1, AKT1, ALB, AMER1, ANAPC1, ANKRD30A, APC, ARFGEF2, ARHGAP35, ARHGAP5, ARID1A, ARID1B, ARID2, ARID5B, ARL16, ASXL1, ASXL3, ATF7IP, ATM, ATP11A, ATP2B4, ATP6V1B1, ATRX, AXIN1, B2M, BACH1, BAP1, BAX, BAZ2A, BCL11B, BCL2, BCOR, BDP1, BIRC3, BIRC6, BOD1L1, BRAF, BRCA1, BRCA2, BRD7, BRD8, BTG1, BTG2, C3orf70, CACNA1B, CARD11, CASP8, CASZ1, CBFB, CCDC66, CCDC73, CCDC91, CCND1, CCNQ, CD70, CD79B, CDC27, CDC50A, CDH1, CDH11, CDH9, CDK12, CDK4, CDK5RAP2, CDKN1A, CDKN1B, CDKN2A, CEBPA, CENPE, CFAP58, CHD2, CHD4, CHEK2, CHIT1, CHORDC1, CIC, CIITA, CLIP1, CNBD1, CNOT9, CR1, CREBBP, CS, CTCF, CTNNB1, CTNND1, CTNND2, CUX1, CYLD, DAZAP1, DBR1, DDX3X, DHX30, DICER1, DIS3, DLC1, DLGAP2, DMWD, DNMT3A, DOT1L, DTX1, DYRK1A, EBF1, EEF1A1, EGFR, EGR2, EIF1AX, EIF5B, ELF3, EMG1, EOMES, EP300, EPAS1, EPHA2, EPS8, ERBB2, ERBB3, ERBB4, ERC1, ERCC2, ERF, ERICH6B, ERRFI1, ESR1, ESRP1, ETV6, EVI5L, EYS, EZH2, FAM135B, FAM86B2, FAM8A1, FAT1, FAT2, FAT3, FAT4, FBXW7, FGFR2, FGFR3, FGFR4, FGFRL1, FLG, FLT3, FLT3LG, FOXA1, FOXA2, FOXQ1, FRAS1, FRG1, FRMD4A, FUBP1, GATA3, GNA11, GNA13, GNAQ, GNAS, GPRIN2, GPS2, GTF2I, H1-2, HEPH, HERC2, HJURP, HLA-A, HLA-B, HLA-DRB1, HMGCR, HNF1A, HNRNPM, HOXC12, HRAS, HRNR, HS6ST1, ICE1, IDH1, IDH2, IGHMBP2, IGLL5, IKZF3, IL6ST, INMT, IRF4, IRF8, ITGA6, ITGA8, JMJD1C, KANK3, KCNT2, KDM5C, KDM6A, KEAP1, KIF26B, KIT, KLF3, KLHL6, KMT2A, KMT2C, KMT2D, KNTC1, KRAS, L3MBTL3, LAMA1, LAMA2, LARP4B, LATS2, LILRA3, LILRB1, LILRB4, LRRC37A3, LRRTM4, LTBP3, MAEA, MAGI2, MAML2, MAP2K1, MAP2K4, MAP2K7, MAP3K1, MAPK1, MARK2, MB21D2, MBD6, MCF2, MDN1, MED12, MEF2B, MET, MGA, MIA2, MSH3, MSH6, MTMR1, MTOR, MYB, MYD88, NBEA, NCOA6, NCOR1, NCOR2, NEBL, NEFH, NF1, NF2, NFE2L2, NFKBIA, NFKBIE, NLRC5, NLRP5, NOTCH1, NOTCH2, NPFFR2, NPM1, NRAS, NSD1, NSD2, NUDCD2, NUMBL, NUP153, NUP210L, NUP93, NXF1, ODF2L, P2RY8, PABPC1, PALM2AKAP2, PAX5, PBRM1, PCCA, PCDH9, PCDHA3, PCNT, PDE3A, PEG3, PFN1, PHF6, PHRF1, PIK3CA, PIK3R1, PIM1, PJA2, PKHD1L1, PLCB1, PLXNA2, PNPLA4, POLE, POLQ, POLR2A, POT1, POU2F2, PPM1D, PPM1F, PPP2R1A, PPP6C, PRB4, PRDM1, PRDM2, PREX1, PREX2, PRKD2, PRSS48, PRSS50, PSKH2, PTCH1, PTEN, PTPN11, PTPN14, PTPRC, RAC1, RAD21, RAD54B, RARS2, RASA1, RB1, RBBP6, RBM10, RBM12, RBM43, RBMX, RECQL4, RECQL5, RELN, RET, REV3L, RGPD3, RGS7, RHOA, RHOB, RHPN2, RIMS1, RNF152, RNF43, ROCK2, RPL21, RPL22, RPL5, RPS6KA3, RRAS2, RRP36, RUNX1, RXRA, SCN9A, SELPLG, SEMA4D, SETD1B, SETD2, SETDB1, SF3B1, SF3B2, SGK1, SHROOM3, SLIT1, SMAD3, SMAD4, SMARCA2, SMARCA4, SMARCB1, SMTNL2, SON, SOX17, SOX9, SPATA31E1, SPEN, SPHKAP, SPOP, SPTAN1, SRGAP3, SSC5D, STAG2, STAT3, STAT6, STK11, STRIP2, TAOK1, TBC1D5, TBL1XR1, TBX3, TCF12, TCF7L1, TCF7L2, TCHH, TEAD3, TENT5D, TET2, TEX13A, TGFBR2, THSD7B, TLE1, TMPRSS13, TMPRSS15, TMPRSS7, TNFAIP3, TNFRSF10C, TNFRSF11A, TNFRSF14, TP53, TP53BP1, TPTE, TPTE2, TRAF3, TRAK1, TSC1, TSC2, TTK, TYRO3, U2AF1, UBE2A, UBR5, UBXN11, USH2A, USP28, USP9X, VCF2, VCX, VHL, WBP1, WHR1, WNK1, WT1, XPO1, XYLT2, YLPM1, ZBTB7A, ZC3H12A, ZC3H13, ZC3H18, ZC3H4, ZFHX3, ZFHX4, ZFP36L1, ZFX, ZIC4, ZKSCAN4, ZMYM3, ZNF107, ZNF14, ZNF208, ZNF233, ZNF234, ZNF280D, ZNF292, ZNF430, ZNF479, ZNF608, ZNF750, ZNF804B, ZNF814, ZZEF1
Column: NIHMS1546846-supplement-2.xlsx-Supplementary_Table_3-Gene; NIHMS1546846-supplement-2.xlsx-Supplementary_Table_4-Gene
Caption: of 11,873 tumor-normal pairs spanning 28 different tumor types (Extended Data Fig. 5 and **Supplementary Table 1**)

Genes (29): AIM2, ANAPC1, BIRC3, BIRC6, BTG1, CCNQ, ERF, ERRFI1, ESRP1, ETV6, FGFR4, FGFRL1, HNF1A, IKZF3, JMJD1C, KLHL6, MAML2, NOTCH2, POLR2A, RECQL4, RECQL5, REV3L, ROCK2, SF3B2, SMARCA2, STAT3, TCF7L1, UBE2A, UBR5
Column: NIHMS1546846-supplement-2.xlsx-Supplementary_Table_5-Gene
Caption: of 11,873 tumor-normal pairs spanning 28 different tumor types (Extended Data Fig. 5 and **Supplementary Table 1**)

Paper: PMC7031046
